Paper: PMC9250006 (part 2 of 2)
Gene lists read by software from the paper's tables and supplementary files (Rummagene). Names were converted to human gene symbols, whatever the organism studied; row order is not kept.

Column: mmc7.xlsx-Table_S6-Unnamed_40
Genes (96): SMS ATP1A1 MGAT5 PCSK1N POLE4 IFI27L2 ATP5PF PHLDA1 TMA7 CAMK2B AOC1 CEACAM1 NFXL1 CMTM7 NICOL1 SPATS2L TP53I3 RASSF6 IFI6 ALCAM CD47 PLSCR1 LGALS3BP SRP14 ABHD2 SYNE2 BAG3 SLC5A3 OCIAD2 DHCR24 VMP1 TBX2 ERRFI1 TINAGL1 CAVIN2 TSPAN33 PFN2 UBL5 OAS3 PRR15 NEDD9 CD8B PPDPF FXYD6 C6orf15 CHL1 STAT1 SNRPN WFDC2 EIF2AK2 GDF11 SLC9A2 COX14 IGF1 SMIM22 PEBP1 ITPRID2 C1orf122 FTH1 FCGRT MDK S100A6 LARP6 IFI27 GINS2 SERF2 OST4 ZBTB38 MX1 FXYD3 NPC2 MOB1A RNF213 BEX3 FAM3B MCL1 KRT20 MAP1LC3A MGLL BCAM TTLL7 ATP5F1E LRRC26 PLAAT3 TCEAL9 SMOC2 MAOB GSN TSHZ2 ABHD12B TCEA2 MOXD1 PXDC1 ISG15 LY6E SEZ6L2

Column: mmc7.xlsx-Table_S6-Unnamed_41
Genes (88): DDAH2 BRI3 CREB3L4 C1orf116 CD9 TMEFF2 SMCO4 MDK BRINP3 CCDC74A TSPO FTL GPM6A ZBTB20 KLK3 PCDH9 BMPR1B AAK1 H2AC25 CBLN2 CDH7 FNIP2 TMPRSS2 MESP1 ZG16B CCDC50 ACADVL STEAP1 RBM11 PMEPA1 PSMB1 RELN CBLN4 SH3RF1 COX20 UTRN NKX3-1 TM7SF2 CREB3L1 VAMP2 MARCKS ADRA2A ARHGAP6 LIPI GULP1 TUBB4B TSTD1 SESN3 F3 PCDH7 PKP1 VEGFB ELOVL4 SLITRK5 EEF1A2 ATP6V1G1 MBOAT2 ARG2 BICD1 POLR2L ATP6V0E1 ANKH STEAP2 SPOCK1 KHDRBS3 SERTAD1 RDH11 SPON2 CALM2 MYL6 NFIB SLC45A3 KRT18 TMEM132B PTGFR PTMS SLC38A11 PLCB4 ACP3 DSEL RETREG1 NME3 PPP3CA ANKRD30B AR GNAI1 BAIAP2 RHOU

Column: mmc7.xlsx-Table_S6-Unnamed_42
Genes (98): TNFRSF4 LCP1 IL2RG RHOH XCL2 APBB1IP SAMD3 BATF IL21R IL7R KLRB1 CD3D CLEC2B PRF1 TIGIT CD8A P2RY8 FGFBP2 CD44 RUNX3 SPN LTB IKZF1 RGS1 LAIR2 CTSW SAMSN1 PLAAT4 SLFN12L CD247 ITGB2 CD69 ITGB7 ST8SIA4 ZBP1 ITM2A GZMK DOK2 EMP3 GNLY CD3E HLA-E DOCK8 ANXA1 CCL4L2 CCR7 IRF4 CORO1A PYHIN1 ALOX5AP TNFRSF1B CYTIP CXCR4 PSMB9 PTPRC SELPLG IL12RB1 CD27 S1PR4 GZMB CD53 GPR183 FGR SRGN GZMM CYBA CD37 CCL4 CD3G EVI2B FYB1 ADGRE5 SPOCK2 NCOR2 GMFG HCST ARHGDIB GNG2 CD7 LSP1 CST7 GZMH CREM GZMA LCK STAT4 CD52 TMSB4X CCL5 PRKCQ GPSM3 IL32 TGFB1 LAX1 CD2 BIN2 NKG7 KLRD1

Column: mmc7.xlsx-Table_S6-Unnamed_43
Genes (95): HLA-DMB HLA-DPB1 IZUMO1 EREG MS4A4A FCGR3A HCLS1 FYB1 CD53 C1QA TNFSF13B TNFRSF9 APOBEC3A IL1RN LAPTM5 CSF2RA MNDA TLR4 HLA-DQB1 EMP3 C1QB AIF1 LYZ CSF1R S100A11 CD74 MX2 OLR1 LILRB4 IFIT1 CXCL9 FCGR2A FCER1G PLEK COXFA4L3 PSMB9 KLHL6 IFITM3 FPR3 HLA-DMA SRGN CCL3L1 FGL2 CYBA LGALS2 BST2 SAMD9L CD84 PDCD1LG2 CD38 CCL3 HLA-DRB5 IFI44L SIGLEC1 CAPG THEMIS2 SERPINB9 CASP1 SPI1 LSP1 SERPINB1 HAVCR2 ADGRE2 RGS1 HCST STING1 FGR FPR1 HLA-DPA1 LGALS9 KYNU CPVL C1orf162 TYROBP IL1B IL4I1 IGSF6 IFIT3 GBP1 FCGR1A SCIMP CXCL11 ADPRH SERPINA1 CCL8 HLA-DRB1 HLA-DQA1 ITGB7 HLA-DRA ADA2 MS4A6A RNASE6 CYBB CXCL3 LST1

Column: mmc7.xlsx-Table_S6-Unnamed_44
Genes (99): FBLN5 MMP2 TIMP1 LAMP5 PDGFRA HTRA3 PMP22 COL5A1 CTSK NNMT CST1 LTBP2 TNFAIP6 SFRP4 GAS1 DCN MFAP5 EFEMP1 CST2 C16orf89 ADH1B CXCL14 FOXS1 COL6A2 IGFBP6 STMN2 S100A6 PDPN CCN2 IGFBP5 PRELP COL8A2 LGALS1 FBLN1 GPX8 C1S SERPING1 COPZ2 COMP CFH PODNL1 SERPINF1 MATN3 COL1A2 COL1A1 COL8A1 COL14A1 C1R ISLR CPXM2 CDO1 NEGR1 C3 ITGBL1 PHETA2 TNXB CFI BGN ANXA2 SFRP2 PODN FSTL1 INMT THBS2 LUM ECRG4 CYBRD1 IGFBP4 EFEMP2 CCDC80 VCAN S100A11 FAM180B FHL2 TMEM119 OAF MGP CDH11 FBLN2 DPT GREM1 MOXD1 COL10A1 TNNC1 CEP15 EMILIN1 AEBP1 COL3A1 GSN ITGA11 CES1 FAP CCL26 IGFBP7 SSPN COL5A2 FN1 PCOLCE RARRES2

Column: mmc7.xlsx-Table_S6-Unnamed_45
Genes (98): PLP2 TREM1 ATP6V0B EMC10 CD81 P2RX6 FKBP11 CGA STMN4 CST3 IGSF8 CHPF TFF1 IGFL4 CD63 CPE RABAC1 CDK5RAP1 CD68 PDIA3 KLK12 TMEM61 EGFL7 DPM3 CUTA C3orf80 SPINT2 CHID1 AKR7A2 F2 BSG NICOL1 SH3BGRL3 TMED10 ABHD12 CTSA ERP29 MSMB SCG2 C1QL1 GRN ENTPD8 FXYD3 ATP6AP2 VKORC1 RET IGFBP2 FXYD5 SERINC2 APLP1 GNAS CTSD AGR2 C14orf132 P4HB TMEM59L FAM178B PRDX4 SDF2L1 P4HTM NUCB1 DDX11 SEZ6L2 MAD1L1 QDPR SSR4 LMAN2 ITIH1 FAM131C VGF CHRNA3 PIGT SELENOM MYDGF SCG3 NTHL1 EPCAM SCGN NUCB2 FKBP2 UCP2 SERF2 OS9 CLDN7 TMED3 WNT4 LAT2 SRPK3 SERGEF LRPAP1 RPN2 SMIM22 NPDC1 ATP6AP1 PPIB TIMP2 SMOC1 SEC11C

Column: mmc7.xlsx-Table_S6-Unnamed_46
Genes (100): TACC3 CDC25C NEK2 BUB1B PTTG1 MKI67 NEIL3 LMNB1 MELK DLGAP5 PBK AURKA CIT NMU GAS2L3 H2AZ1 SGO2 TMPO CENPW HMMR KNSTRN UBE2T GTSE1 MYBL2 KIF15 TK1 CENPU TROAP TUBB4B CENPM STMN1 CKS2 NUCKS1 NCAPG DIAPH3 H4C3 TPX2 MAD2L1 PKMYT1 CDK1 NUSAP1 PLK1 HMGN2 ECT2 FOXM1 CCNB1 ATAD2 CDKN3 MND1 KIF20A PRC1 KIF4A CDC20 DEPDC1 TMSB15A PIMREG MXD3 HMGB2 KIF2C BIRC5 CCNB2 AURKB IQGAP3 PSRC1 TUBA1C ASPM CENPA SACK1D H1-4 CKS1B PIF1 ARL6IP1 SKA1 CKAP2 CENPE TOP2A UBE2S UBE2C TYMS CENPF PARPBP NDC80 NUF2 ESCO2 KIFC1 PCLAF KIF23 SGO1 RRM2 CDCA3 KIF14 DEPDC1B TUBB KPNA2 HMGB1 SPC25 TUBA1B OIP5 PHF19 H2AC20

Column: mmc7.xlsx-Table_S6-Unnamed_47
Genes (99): IGFBP4 RASIP1 KDR HSPG2 HLA-E ADGRF5 THBD DIPK2B PREX2 MYCT1 ESAM TGFBR2 TM4SF1 TCF4 VWF FABP4 RNASE1 HOXD9 KCNE3 LDB2 HES5 MMRN2 TAGLN2 ACVRL1 CLDN5 CDC42EP5 AQP1 EMP1 GPIHBP1 TM4SF18 ESM1 RAMP2 EMCN IFI27 ITGA5 TMEM233 JCAD CDH5 CAVIN2 CXCL12 ICAM2 SEMA3G VIM GIMAP4 PECAM1 RAMP3 MECOM SPARC HSPA1A AFAP1L1 DCHS1 SLC2A3 ADPRH IFITM3 CAV1 FLT1 C2CD4B ERG ARHGEF15 TCF7L1 ADGRL4 IFI44L CD34 PLVAP A2M ENG STAB1 ECSCR CD74 STOM ENPP2 GNG11 EPSTI1 VAMP5 CYTL1 RASGRP3 ARHGAP31 GIMAP1 GIMAP6 APOL3 CDH13 STC1 ICAM1 TIE1 BST2 CD93 CYYR1 ROBO4 ANGPTL2 CLEC14A PCDH17 BCL6B ANGPT2 FGD5 IL3RA NOTCH4 PCDH12 IGFBP3 COL15A1

Column: mmc7.xlsx-Table_S6-Unnamed_48
Genes (96): PLXDC1 ZEB2 TPM2 MAP3K20 COL1A2 TAGLN MEF2C HIGD1B ATP1A2 TPPP3 COL5A3 ACAN COX4I2 IER3 SH3BGRL LGALS1 EHD2 AXL COL6A2 AEBP1 LAMA4 SLIT3 IRAG1 CAV1 SYNPO2 CCDC3 SGCA GJA4 LRRC32 MCAM CRIP1 CSPG4 FILIP1L OLFML2B TBX2 ADAMTS4 TGFB1I1 S100A6 COL18A1 CALD1 PPP1R14A PDLIM3 CNN1 ITGA1 MFGE8 TPM4 SOD3 PLAC9 NES WFDC1 VIM PRKG1 MYLK COX7A1 LMOD1 COL3A1 TINAGL1 MAP3K7CL BGN COL14A1 COL4A1 IFITM3 DKK3 PDGFRB ITGA7 MYL9 TNS1 IGFBP7 MYH11 ACTG2 AFAP1L2 SPARCL1 RGS5 PDE5A EFHD1 CSRP2 HEYL ACTA2 PGF S100A4 RASGRP2 COXFA4L2 GRK5 FN1 C11orf96 FHL5 ADIRF CD248 C1QTNF1 CAVIN3 KCNMB1 SPARC THY1 LAMB2 NOTCH3 COL4A2

Column: mmc7.xlsx-Table_S6-Unnamed_49
Genes (98): SCNN1A CAPSL ALCAM SELENOW PDGFA CIMAP3 EGR4 RSPH4A PHLDA1 CACNA1A DSP CFAP144 UCP2 NSG2 HBEGF SARDH NDST4 TUBA1A HS3ST6 EFHD2 CFAP126 INHBA ZMYND10 PODXL SMIM5 CNKSR3 CALM1 MAD1L1 DDX11 ASCL1 TFF3 C6orf141 SCGN ISG20 MTSS1 TEKT1 CLXN ESPL1 NR4A3 TENT5A CRACDL CNIH2 ADI1 MORN2 RRAD CEP126 PROX1 SRGAP1 CFAP90 NR4A2 PPFIA2 TIPARP H3-3A RSPH1 OR51E1 SEC11C TMEM61 PPARGC1A SYT1 BRINP2 EFHC1 CFAP276 MAP1A PHGR1 CDKN1A CDHR3 LRRIQ1 NR0B2 LDLR SMIM22 PIRT NUDC ETS2 CBFA2T2 ATF3 KCNH6 RAB11FIP1 LRRC10B CETN2 RASSF6 TRIM9 ARC MAP2K3 PIERCE1 SLCO3A1 C7orf57 NPTX1 RIMS2 ID1 ZNF322 EEIG1 KCNJ6 DMPK FAM81B PPIL6 RIIAD1 FAM178B KRT15

Column: mmc7.xlsx-Table_S6-Unnamed_50
Genes (95): RBBP4 HSPD1 RPL38 NONO HNRNPA1 TTC3 ENAH HNRNPR THSD7A BPTF RPS20 SRRM2 MT-ND6 HNRNPM BDP1 RPS11 NAP1L1 EIF3A RPL23 PHF6 GOLGA4 HNRNPU TXNRD1 RPL27A EPRS1 AR SMARCC1 POTEI PARP1 HNRNPA3 SET KDM1A FKBP5 NPM1 SMARCA5 RPL21 RORB RPL13A MYO6 DEK DDX21 DDX5 ATP11C ANKRD11 MAP4K4 WDR43 HNRNPA2B1 HNRNPAB SRPK1 YBX1 FUS NUCLEOLIN ERRFI1 CBX1 DYNC1H1 PABPC1 SERBP1 RPS16 ARFGEF3 HNRNPD DDX39B ATXN7L3B ATRX AFF3 KHDRBS1 PRRC2C RPL37A CAPRIN1 PRRC2B EEF2 RHOBTB3 KPNB1 RPS29 SFPQ RPL39 PRKDC LUZP1 POLR2J3 GOLGB1 KTN1 BCLAF1 TAF1 TAF15 MTPN STAG2 THOC2 DHX36 SMARCA1 TBX3 CDC42BPA MTDH RPL31 NRIP1 RPL7 PNN

Column: mmc7.xlsx-Table_S6-Unnamed_51
Genes (91): ANKRD37 CCNL1 FAM110B P4HB CIRBP MAFB ZFAND2A CD274 ANKRD10 ID3 HSPH1 EGR2 SLC38A2 HSPB1 IER2 TOB1 ZFP36L1 STAT3 BTG1 GALM RHOB NFKBIA HSP90AA1 MRPL18 CDKN1A IER5L HES1 SRSF2 JUN FOSB SOD2 GPRC5A DUSP1 SOCS3 UBC ZFP36 BRD2 SLC20A1 HYPK LETMD1 IER5 TCF7 FRAT2 KLK3 FOS RPL7 CEBPD PPP1R15A MYC GADD45B VWA1 UBA52 BTG2 ATF3 RSRP1 RPS11 SERPINH1 EEF1D KLK2 JUNB MCL1 OVOL1 DDIT4 UBB SAT1 HSPA8 CITED2 ZFP36L2 HSPA1B KLF4 NRARP DDIT3 DNAJB1 YPEL2 KLF9 NR4A1 INTS6 GADD45G H3-3B H2AX RASSF7 EGR1 RPL22L1 TXNIP EFNA1 HSPA6 IRF1 KRT5 RASD1 ELF3 CD83

Column: mmc7.xlsx-Table_S6-Unnamed_52
Genes (86): VSIR IFITM10 RAC2 CBR3 POU2AF1 NCF1 FCGR3A SPAG4 PTPRD LAX1 EREG ASCL2 SOWAHB TAGAP CD38 CD53 PLEK SLAMF7 QPCT SEZ6L ACTRT1 FYB1 TMBIM1 CXCL9 APOBEC3C FLT3 HSPA1A LY9 JSRP1 DDO TMEM42 S100A11 CCL8 S100P SLC17A9 OLR1 LY96 NCF2 CYBA DNALI1 RAB13 ZNF785 TRIM31 ADM TRAF3IP3 H4C14 TNFRSF4 STRIT1 GMFG JCHAIN SYTL5 DERL3 LPAR5 CCN5 TNFRSF18 EVI2B AKAP19 LAPTM5 PLTP FPR1 FOLR1 ANXA2 MT1E CD27 SLC6A13 TNFSF13 HLA-DOB RASSF10 IL1B CD48 LST1 TGFB1 B3GNT6 MROH7 MZB1 KLHL32 ACHE FCGBP CLDN23 SLC25A41 HERPUD1 SLC5A5 SERPINB1 CCRL2 TAGLN2 MNDA

Column: mmc7.xlsx-Table_S6-Unnamed_53
Genes (100): RPL5 RPS18 RPS3A PRMT1 CKB RPL34 RPL24 RPS8 GSTP1 RPL18A ATP5PO RPS13 PRDX2 RPL26 ATP5F1D RPLP1 EEF1A1 RPS12 RPL9 RPLP2 EEF1B2 RPL12 ATP5F1B RPL7A RPS2 RPL19 RPS5 RPS4Y1 MRPS21 PHB2 RPL11 RPL6 RPL4 RPL28 FAU MRPL12 GAPDH RPS6 TIMM13 RPL41 NAA10 RPS3 RPL36A RPL14 RPL18 RPL15 RPS7 RPS28 PFN1 RPS19 RPL32 RPS24 RPS14 UBA52 NHP2 EEF1D EIF3F RPS4X RACK1 UQCRH NME4 SRM ENO1 MZT2B RPSA RAN RPS10 RPS27A RPL39 NACA RPL13 SLC25A5 RPL10 RPS9 RPS27 PPIA LSM7 RPL8 NME1 RPL22 RPS15A EIF3K RPS25 COX5A RPS26 RPL36 SLC25A6 RPS21 RPL3 RPL35A NDUFS5 RPL29 RPL30 RPL10A LDHB RPL35 BTF3 RPS23 RPS15 PPA1

Column: mmc7.xlsx-Table_S6-Unnamed_54
Genes (99): ST3GAL1 CACNA2D1 TTR OR51E2 NAAA TUNAR METRN TOX B2M APBB2 KCTD12 PROX1 ATP6AP1 HLA-C IHH PSAP SLC44A1 MS4A8 GPX3 SYTL2 NFASC DPP7 DNAJC12 PEG10 PPFIA2 CPE NENF HLA-B MUC13 RALYL AGT SSR4 AIDA EMC10 SV2C DACH1 TLL2 VTN ST6GAL1 NFKB1 TENT5A LRRN3 TM4SF5 CEP126 PAPPA2 TRNP1 SYTL5 RIMBP2 ACSL1 FXYD5 TMEM59L NBEA SSTR2 CYSTM1 SLC12A5 MAP3K5 A1CF GC CHGB CD55 FCGRT SELENOM TMEM59 HLA-A OS9 SPINK2 C12orf75 TMEM86B HOPX ADH6 ETV4 PTPRN2 FXYD3 CAST LGALS4 ARX NUCB1 RTBDN CST3 RBP4 TMEM190 CHGA CD59 SEZ6L2 EGFL7 MAPKAPK2 VGF PCSK1N TSPAN3 TM4SF20 TMBIM6 RAP1B RAMP1 ASB4 BCAM ADCY2 LIMS1 PAM TMEM238

Column: mmc7.xlsx-Table_S6-Unnamed_55
Genes (97): IRF1 RPL7A RPL11 NAMPT CXCL1 NR4A2 APP CCNL1 ERRFI1 IER2 P4HA1 WARS1 RPS14 RPL18A LDHA CDH2 RPS18 RPS12 HES1 CEBPD RNF19A ASCL2 ARC BTG2 RPS23 ATF3 CXCL2 RPL27A RPL30 RPL8 TPI1 VEGFA GAPDH BNIP3 ID3 SOX9 CXCL8 NPW NRIP1 RHOB NR4A1 RPS24 RPLP1 RGS16 RPL19 DUSP5 RPS27 SOCS3 MIF CDKN1C CAMK2B CXCL3 ID1 ZFP36 GPI CAPS KLF6 BHLHE40 IGFBP2 RPL35A PIM3 IGFBP5 PGF BMP5 DDIT3 JUNB MAP2K6 RPL24 NACA FAM162A JUND ETS2 RPL41 RPL23 CD63 TFF3 CXCR4 RPS6 RPS27A PGK1 CRABP1 IGF2 RPS28 S100A6 RPS13 ID2 LMO4 ETV5 NFKBIA RPL36 RPL10 PHLDA2 IER3 KRT18 LRRN3 CD52 SCGB2A1

Column: mmc7.xlsx-Table_S6-Unnamed_56
Genes (99): CCN2 VWF FGL2 DPP4 SLCO2A1 MMRN2 PECAM1 ITM2A PLVAP IGFBP4 F2R CAV1 SRGN CUBN COL15A1 BCO2 PCDH17 PREX2 CALD1 EFNB2 ERG TCF4 SERPINB9 CLEC14A KDR APLN IGFBP7 ENG CDC42EP5 EGFL7 EMCN HEXA STC1 KCNJ2 SOX18 C11orf96 JCAD ENPP2 IGFBP3 HSPG2 S1PR1 TM4SF18 VAMP5 CAVIN2 CD93 VEGFC TGM2 ADGRF5 ESM1 FAT4 MMP2 CD34 IFITM2 ESAM KIRREL1 GJA1 ADAMTS9 HTRA1 HOXD9 PTPN14 FLT1 THSD1 LAMA4 SPARC KCNN3 ANGPT2 ENTPD1 ADAMTS1 ARHGAP29 TGFBR2 SPARCL1 THSD7A NRP1 PAPSS2 EMP1 COL4A2 ECSCR ZFY ADAMTS5 AQP1 CD36 VIM MEF2C FN1 ADGRL4 GIMAP8 NTS ITGA1 A2M KCNQ1 OLFML2A COL4A1 PXDN FJX1 PTPRB GPX8 FLI1 ABCG2 CALCRL

Column: mmc7.xlsx-Table_S6-Unnamed_57
Genes (99): MNS1 TUBA1B ATAD2 ESCO2 FAM111A HMGN2 CKLF RRM1 RRM2 RAD51AP1 KIFC1 MYBL1 STIL TMPO H3C2 CCDC34 EZH2 H2AZ2 E2F8 MND1 BTG3 BARD1 ATAD5 E2F7 ALYREF HMGB2 ITGB3BP PSIP1 SNRPG TK1 GMNN RFC4 SKA1 RHEB MIS18BP1 ZWINT TMEM106C H1-4 ACYP1 CDKN2D CDC6 TCF19 TMSB15A H1-3 KIF22 CENPH MYBL2 SIVA1 DTL CCDC14 CCNE2 H1-2 UBE2T PTMA CENPW RPA3 H4C3 CENPU TMEM238 TYMS CCP110 DEK DUT CLSPN IFT25 H3C4 BRCA1 SYNE2 C21orf58 FANCB PKMYT1 MACROH2A1 H2AC11 H2AZ1 ASF1B DCK SPC25 TUBB ORC6 PCNA HELLS NUCB2 DHFR FAM111B MELK PCLAF CENPM BRCA2 CENPK PSMC3IP SMC4 SNRPD1 H2AC14 RANBP1 BRIP1 FBXO5 STMN1 USP1 MIF

Column: mmc7.xlsx-Table_S6-Unnamed_58
Genes (87): NKG7 CCL4L2 RPS4Y1 ITGB2 LCP1 PNMA5 MAP3K8 NR4A3 RGS1 CD69 PIK3CG SRGN SERPINB9 CYBB PTPRE IRF8 CYRIA PDE4B CLEC2B TYROBP FLI1 HLA-DQA2 TCF4 PPP1R14A HLA-DRA BCL2A1 DOK2 GNLY CD53 GAL3ST4 HLA-DRB1 HLA-DQA1 SLAMF7 GPR183 PRF1 CCL3L1 MSR1 BCL11B RAC2 PTGDS CD3D S100A4 ANXA1 CD2 ALOX5AP GZMA DUSP2 KLRK1 CTSC GZMB CARD16 RNASE6 RHOH C1QA CCL4 AKAP19 ARHGEF10 CD86 RGS2 VMO1 SLC40A1 L3MBTL3 PTPRC CST7 IFI44L GPR146 C1QC MZB1 PMP22 IRF4 FYB1 IL1B HLA-DPB1 CD247 LPXN HCST GPR65 MS4A6A AIF1 IFNG FCER1G DNASE1L3 TXN TRIM22 HLA-DPA1 THBD CCL3

Column: mmc7.xlsx-Table_S6-Unnamed_59
Genes (98): PTTG1 KIF2C KIF20B CALM2 TPX2 CEP55 DBF4 ASPM MIS18BP1 CEP70 TOP2A CKB UBE2S CENPA KIF20A NUF2 CENPE NMU CDCA8 KIF14 RACGAP1 DEPDC1 SKA2 CDC25C ECT2 NDE1 TRIM59 LSM5 PARPBP GTSE1 TTK PSRC1 SMC4 CCDC18 ARL6IP1 DEPDC1B ACTG1 NCAPG KPNA2 CDK1 TUBA1C NUSAP1 CKS1B CKAP2L UBE2C CCNB2 JPT1 HMGB2 PLK1 DLGAP5 PBK CNIH4 TUBB4B KNL1 TIPE1 BUB1 BIRC5 HMMR G2E3 AURKA MAD2L1 CDCA3 NDC80 CKAP5 SGO2 CKAP2 SGO1 CENPW HP1BP3 DYNLL1 PRC1 ARHGAP11A NEK2 MZT1 CENPF KIF11 CDCA2 SPDL1 TROAP HMGB1 CDC20 BRD8 KIF4A NUCKS1 CCNA2 BUB3 MKI67 GPSM2 GAS2L3 CDKN3 SACK1D LGALS1 CKS2 KNSTRN CCNB1 KIF23 UBB HMGB3

Column: mmc7.xlsx-Table_S6-Unnamed_60
Genes (92): IFI44L EIF2AK2 COXFA4 SP100 SAMD9 OAS2 RTP4 OAS1 CMPK2 IFITM3 PERP IFIT2 CCL5 DHX58 IFI44 AZU1 ABRACL CEACAM6 DTX3L SPRY2 BST2 HLA-B PSMB9 IFITM1 PSME2 RIPK2 PARP14 MT2A ZNF772 PRSS1 PLA2G4C RIGI SFRP1 CREB5 SP110 S100A10 RSAD2 FXYD3 RPS12 ST6GALNAC3 SCG2 IFIH1 HERC6 LY6E PARP9 IFIT5 TRAPPC3L SLPI MX1 CD74 IFI6 DDX60L HIP1R OAS3 RUNX2 B2M OASL ISG15 RHEBL1 IGFBP6 MUC15 PPA1 MX2 XAF1 KCNE1 DDX60 UBE2L6 HERC5 LAMP3 HLA-C SAMD9L IFIT1 TNFSF10 TCIM PLAAT2 WARS1 C1R ISG20 RPN2 HLA-A PLSCR1 TRANK1 APOL6 RNF213 STAT1 GIMAP1 PLAAT4 ZC3HAV1 NUPR1 PPIC IFI27 IFIT3

Column: mmc7.xlsx-Table_S6-Unnamed_61
Genes (97): LRATD2 ECH1 S100A13 ATP5F1E ANKRD29 AKR1A1 UPP1 CELF4 S100A16 PRDX1 MARCKS S100A11 TXNIP FAM171B HSP90AB1 ACAA2 SLC35A3 NDUFB10 OTULINL SRI LGALS7B PEG10 DLX5 NR0B2 FTL CPE DCC LRP4 NDUFAB1 ATOH7 HMGN3 MAP1LC3A GADD45GIP1 GABARAPL2 ANXA2 NFIA HSPA1B MAP1B DLL3 ZNF706 S100A1 MDK MCUB CFAP298 CIAO2B SULF1 APRT MSI2 HSPA1A DST HEPACAM2 GNAS C18orf32 SMAD9 KCNK17 HSBP1 KCTD12 RAP1B S100A14 CD164 FSTL1 CHGA SEC11C NME3 RPL13 ELOB TMEM176B NKX2-2 RPL28 TMEM176A PLAC8 LPGAT1 SAMHD1 SLN SELENOW GLS NIBAN1 CALB2 HAPLN1 ADCYAP1 CALM1 SCPEP1 SELENBP1 ANGPTL7 TUBA1A LMO1 RABAC1 PCDH9 S100A6 COTL1 GRIK2 HYCC1 AKAP1 DYNLRB1 NRXN1 TMBIM4 REEP5

Column: mmc7.xlsx-Table_S6-Unnamed_62
Genes (96): NR2F1 CXCL8 SUB1 RPL34 SLC19A2 ZFP36 CNKSR3 RPL8 ZFP36L1 RPL41 KLF6 RPS29 NDUFA1 TRIB1 TNFAIP3 SELENOW PROX1 CXCL1 RPL6 RPL11 NACA EIF1AX RPL5 BEX1 RPLP1 RALYL RPL29 RPL10 CCNL1 RPL22L1 RPS13 NR4A2 PHLDA1 CLEC7A SGK1 PRICKLE1 RPL30 DUSP6 RHOB EGR1 THBS1 RPL23 RPL39 TGIF1 TMA7 BTF3 BEX3 BTG2 CXCL17 RPL26 COX7B CADPS TCEAL9 RPL24 RPS3A FOSB ITGA2 MIDEAS RPS20 RPL36A PLPP2 COMMD6 RPS12 RPS27A RPS28 CCK H3-3A HAPLN1 BEX2 COX7C RPS7 CXCL3 FOS DUSP10 RPL32 SEC61B OST4 CXCL2 RPL22 RPS27 SAT1 ELF3 NR4A1 RPL7A RPS4X CELF4 CD83 RPS23 PRAC1 BCL6 RPL35A ETS2 TSC22D2 NFKBIA NDUFB4 MAP3K13

Column: mmc7.xlsx-Table_S6-Unnamed_63
Genes (100): ADM KRT18 AP1M2 SOCS3 ARL4D JUN ATP6AP1 CIRBP SNAI1 SRSF7 IER5 HNRNPF TECR CALR HSPA6 PGK1 NPM1 ATP5F1B IFI30 EIF4A3 HSPD1 PRMT1 UBC HLA-A IER2 MDH1 ID1 HSP90AA1 DUSP1 SLC3A2 ID2 DDX5 ATP5F1A TMEM59 LDHA HSPA1B EPHX1 MYLIP TUFM HSPA1A ACTG1 MAFB JUNB VGF SLC1A5 MAGED2 HSPH1 FOS ENO1 CCT8 GADD45G TAF7 CKB TRIM28 RASL11B EFNA1 LAPTM4A KRT8 CCT3 VASN DNAJB1 CCT7 VDAC2 HSP90AB1 MORF4L2 ZFP36 DNAJA1 SPINT2 GDI2 CLDN3 EPCAM SERTAD1 DDIT4 HEXIM1 DCTN2 ZFAND2A MX1 ANXA5 HNRNPA2B1 HLA-B CCT5 TUBA1A HSPA8 EIF4A2 HSPB1 PKM DHRS7 RASD1 CITED2 HLA-C ACTB HNRNPK EGR1 PSMD3 GADD45B MAGEA1 EIF4A1 RGS2 SRSF3 ITM2B

Column: mmc7.xlsx-Table_S6-Unnamed_64
Genes (94): S100A13 IRF6 KCTD12 MAPK13 MIF APRT VMP1 ARHGAP18 CHCHD10 SCGB2A1 MT-CO2 GZMB CISD3 LY6D HSD17B13 KTN1 RPS18 RPL35 SDC1 TMEM63A SOHLH1 RPL12 RPL38 NFATC4 LY6E RPL32 TPT1 DAPL1 CNKSR3 HSPB1 FKBP2 ATF5 CRYBG1 CD74 FABP5 PCBD1 AUTS2 GALNT10 S100A3 C1orf210 KRT19 SERF2 DGCR6 SRCIN1 SSR4 MYRF AMIGO2 ELMO1 TMPRSS13 PERP RPL19 GRM4 TMEM125 VEGFA RAMP1 RPL11 HSPE1 PGF RPL36 LPCAT1 PSMB1 MS4A15 TFF2 CABP7 FGF12 TFF1 RPS12 RPS29 F7 RPS15A MGLL MGST1 SOD3 B2M RGS10 PITX1 TSNARE1 KCNH6 SLC60A1 SLURP1 AR PSMB9 PDCD6 TMED10 RPL36AL TMEM205 TMBIM1 CIMIP1 STK39 TFF3 CHMP4B UNC5B CRIP1 SERINC5

Column: mmc7.xlsx-Table_S6-Unnamed_65
Genes (99): CENPK VKORC1 ATAD2 BTG3 HAUS1 CCDC34 GMNN TUBG1 H4C3 C21orf58 CARHSP1 SLC25A5 TCF19 ZWINT HMGB1 CENPU BRCA1 RRM1 RFC2 ESCO2 SKA1 COMMD4 CKLF GGCT PXMP2 CLSPN TK1 DNAJC9 H2AC20 ORC6 IFT25 DYNC2I2 PSMC3IP PPIA HINT1 TEX30 HMGB2 DTL RHEB SPC24 SFN RPA3 HINT2 SNRPG CENPM FBXO5 E2F7 SNRPD1 BARD1 MCM10 MELK STMN1 RAD51AP1 MND1 MYBL2 NDUFB11 COX5A SAC3D1 PCNA ASF1B RRM2 DEK PKMYT1 DDT CDCA5 EEF1B2 TUBA1B CENPH SLBP IFI27L1 RAD51C UBE2T CENPX RNASEH2A TMEM106C CDC6 RANBP1 DHFR PRDX2 SPC25 IDH2 TUBB DUT FEN1 H2AZ1 EZH2 SIVA1 USP1 C1QL1 TYMS H2AZ2 RAN AP2S1 PTMA ALYREF PLP2 CHCHD2 CDCA4 PCLAF

Column: mmc7.xlsx-Table_S6-Unnamed_66
Genes (91): HTR3E BTC ATP5MC3 SUCNR1 DAB1 VPREB3 IL37 DBI LHX6 KLK12 GNAT3 SMCO4 SPOCK1 NRGN KRT2 PLA2G4A CEACAM1 PELI2 IFITM3 ADH1C BIK OLIG1 CNIH3 SH2D6 HOXC9 KLK13 PTGS1 TPD52L1 GRIP2 TFF3 ACADSB FBLN5 PRH1 CDC42EP1 DCN IL13RA1 IL17RB PAPSS2 ACSL4 EHF GFI1B HEPACAM2 ANXA4 HCK LCP1 AZGP1 IRAG2 PSD2 ALOX5 POU2AF2 MSTN ADTRP LRRN2 CAMP H2AJ CRYM LMO2 RGS13 CPB1 REEP5 LYPLA1 LGALS3 MCUB NPHP3 KLK11 DNAH10 EPHX4 PIK3R5 TPM1 CHST3 ATP1A1 ANXA1 PAK3 INHBB TRPM5 PLPP4 BMX SPIB DPYSL3 YBX3 ACSBG1 DAPK1 CFAP58 SPTSSB AVIL COL27A1 HLA-DRA POU2F3 IFITM2 GNG13 CYRIA

Column: mmc7.xlsx-Table_S6-Unnamed_67
Genes (88): FIGN SSTR2 PRDM8 ENPP2 ID4 MYO1A TNNI1 PPP1R17 SPINK5 SLC35F3 MEIS3 KCND2 PYGL NHLH2 SCGN LINGO2 S100A2 SHISAL2B PAX4 BMPR1B NEUROD1 BRINP3 NKX2-2 LSAMP VXN ARPP21 NEUROD2 RCN1 MFAP4 AK5 NNMT CSMD3 RIT2 BLVRA NFIA GDNF SLN RGS4 ANXA2R GREM1 ST18 SRPX CCN3 C2CD4A ACTB OLFM3 PPP1R1A TMEM132E ZNF385D STRADB S100A6 ELAVL4 GAP43 HEPACAM2 CPE C19orf81 PHLDA1 IGSF11 ANGPTL2 NPPA COL1A2 AGMO NMU PRL SNAP25 BASP1 SCN1B CNTNAP2 WNT4 CALD1 CRYBA2 HPCA MEOX2 PLPP7 RAB31 SYNGR4 RPRM APOL4 CACNA2D1 C2CD4B PEG10 PLK2 OCA2 SH3GL2 SGCD SP8 SRRM4 PPFIA2

Column: mmc7.xlsx-Table_S6-Unnamed_68
Genes (100): PRAC2 CDCA2 JPT1 ARL6IP1 CDKN2D MAD2L1 TPX2 CCDC34 TUBB4B MZT1 PRC1 HMMR SKA2 CKAP2 CCNA2 UBALD2 CKS1B KIFC1 KIF20B CEP55 MXD3 KIF11 RACGAP1 FOXM1 TIPE1 ANLN UBB KIF20A MKI67 PBK GAS2L3 BIRC5 HJURP CIT CKS2 TUBA1C CDC20 TACC3 KIF14 DEPDC1B PIF1 DYNLL1 TOP2A CALM2 CDCA3 EMC9 PTTG1 KPNA2 KIF23 KIF18B NDE1 SAPCD2 TROAP PLK1 SACK1D PIMREG NUF2 COX8A UBE2S CDCA8 REEP4 NUCKS1 KNSTRN DEPDC1 CALM3 ECT2 CCNB2 CENPA TTK KIF2C KIF4A AURKA KNL1 HMGB3 GTSE1 CCNB1 SGO2 NDC80 DLGAP5 NEK2 SKA1 HMGB1 CENPF AURKB ASPM UBE2C CDC25C CDKN3 HMGB2 NUSAP1 SGO1 SMC4 DBF4 TUBA1B RUMY4 H2AX CDK1 LSM5 PSRC1 CENPW

Column: mmc7.xlsx-Table_S6-Unnamed_69
Genes (97): NLRP1 NDUFAF8 RTN1 TMEM74B RPL19 GNAO1 CCDC167 CEP41 CBX3 RPL22 COXFA4 LSM7 RPS27L KIF9 RPS10 KCNH5 RPL11 C20orf204 SOX4 RPL13A SEC62 MS4A15 RPL28 IMMP1L NDUFB7 SRP14 TESC KIF19 COL9A2 ATP6V1G1 NDUFA3 PPDPF FAM107B TFAP2A RPS27 ATP5ME H3-3A CRIP2 POLR2L ATP5MF BTF3 SYT5 SNRPF HRAS RPL23A NOL4 RPL38 RPS7 SMC2 RPL5 CFAP144 COX6A1 RPS11 TMA7 RPS28 SNRPD2 ATP5F1E RPS21 CBLN2 RBBP8NL UBL5 EMX2 RPS15 NDUFA1 RPS16 RPL18A SERF2 RPL27 IL27 ZNF428 RPLP2 SNRPE MYL5 UQCR11 UBA52 EFNA3 MARCKSL1 SYT1 RPS26 RPL6 AGR2 RBP1 RPL18 EBF3 PET100 CTXN1 PFDN5 ANGPT2 TSPAN13 RPL35A COX6B1 RPS27A RPL34 CFAP276 SMYD2 PSENEN RGS19

Column: mmc7.xlsx-Table_S6-Unnamed_70
Genes (93): PIEZO1 NFIB POLR2L SLC12A7 PITX1 SOX6 EEF1D DST PCP4 MT-ND1 LRATD2 VMP1 TLE2 CABP7 OLFM1 ANKRD34B LAMB3 RNF145 NUPR1 EIF4G2 SRM SLC6A8 ZIC2 SYNM STC1 DUSP6 RPL27A ASPH UCP2 COX7C RPL30 KLF10 S100A11 SLC26A2 CALY ZFP36L1 GNG12 COX6C RPL7 ATP5MG METTL26 SNCA LAPTM4B GRINA ST6GAL1 FTH1 PABPC1 ERRFI1 IFI27L2 TMEM65 METRN PGM2L1 HOXB9 HDAC9 MT-ND4 RPL21 RPS25 PDGFC RHOBTB3 NDUFB9 SLCO5A1 WFDC2 G0S2 MT-CO2 RPS20 TSPAN12 CHSY1 AZIN1 LY6K AUTS2 SCX RPL8 MAST4 NUAK1 TRIB1 DCC HOXB2 RHOU SLC25A48 ATP2A2 OCLN NHERF2 GLIS3 NFIA RASGRF1 MGLL TMEM158 RPLP2 YWHAZ RPS14 ENY2 RASL10B SCRIB

Column: mmc7.xlsx-Table_S6-Unnamed_71
Genes (93): HES4 RPS15A RPL41 MSMB NR2F2 RAB15 NPNT PRAC1 CNFN RPS27 MT-CYB RPS14 FBLIM1 SCRN1 ZFP36L2 NR4A1 SLC7A2 RPS6 RPL29 ETS2 ANK2 SYT4 RPLP1 PDK4 RPL28 RPS11 MT-ND1 HOMER1 TOMM7 MT-ND2 PKN1 HLA-E ARID5A RPL23 MX2 MT-ND4 C11orf96 PGAP1 TRPM8 IFNGR2 DEPP1 ITGA3 IRS2 RPL39 LPIN1 RPS29 RPS28 CNKSR3 RPL37A RPL13A KLHL15 AREG MT-CO1 NTHL1 RPL34 CREM OCM PRUNE2 TFCP2L1 RPS12 RPS8 SEMA6A STAT3 BCL3 RPL13 ZC3HAV1 MT-ATP6 RPS2 RIPK4 CHGB CEBPD MIDN MT-CO3 TPT1 RPS17 LCN15 RPS19 TIAM1 ANKH MT-CO2 RPS23 PCCA BRI3 FOSL2 RPL37 STAP1 ZNF331 OST4 COL1A1 RPS5 RPL36A RPS16 RPS18

Column: mmc5.xlsx-Table_S4-Table_S4_Genes_upregulated_in_prostate_adenocarcinoma_compared_with_para-tumor_tissue_in_TCGA-PRAD_and_CPGEA_cohorts_respectively_related_to_Figure_1
Caption: Research, 2015; Li et al., 2020 (Wilcoxon test, p < 0.0001) (Figures 1B and **Table S4**)  Table S4. Genes upregulated in prostate adenocarcinoma compared with para-tumor tissue in TCGA-PRAD and CPGEA cohorts respectively, related to Figure 1
Genes (159): ALDH1A3 THBS4 CENPN PKIB FASN TFF3 SPTBN2 PRAC2 SLC43A1 GDF15 SLC45A3 MRPL41 ASPN KLK15 SBK1 TMEM132A CGREF1 MS4A8 DBNDD1 OR51C1 FNDC10 TUBB2A GAL GOLM1 CREB3L4 ESRP2 VSTM2L B4GALNT4 HPN BCAM RHPN1 SPON2 STX19 PRR16 BIK ADM2 TMEFF2 TMSB15A TRIB1 PHGR1 KLK3 SFTPA2 GJB1 NUP210 ARHGEF26 ERVH48-1 HOXC6 PPP1R14B GALNT7 FOLH1 SAPCD2 PLA2G2A CLDN3 GPR160 TRIM36 GCNT1 FAM222A FFAR2 ADRB1 H2AC25 PRAC1 LRIG1 ABCC4 DNAH5 SH3RF1 H4C5 H2AC8 TMEM178A C2orf72 NKAIN1 TRPM4 KLK2 RAB17 COLEC12 HOXC4 APOE FGFRL1 B3GNT6 RAP1GAP HOXB13 MMP26 RGS10 KLK4 ARHGEF38 TMC5 H2BC8 HSF4 FOXA1 SFRP4 RPL22L1 ENTPD5 HES4 SLC19A1 SPDEF TLCD1 PYCR1 NUDT8 PDLIM5 AMACR APOC1 H3C10 DNASE2B FABP5 ERG BEND4 ARFGEF3 TSPAN1 TWIST1 BOP1 TDRD1 TMEM238 COL2A1 DLX1 CAMKK2 H4C8 TP53INP1 CRACR2B APOF GMDS MARCKSL1 PLA2G7 EPCAM CST2 TRPM8 OR51E1 NKX3-1 DUS1L SIM2 FEV COMP SRARP ACSM1 COL9A2 RAB3B RAC3 IQANK1 GLYATL1 MESP1 OR51E2 SMPDL3B LUZP2 TGM3 PTP4A3 PAQR6 SLC4A4 SLC45A2 TMEM184A PRR36 LFNG SLIT1 STEAP1 TBX1 SDK1 PMEPA1 SMS PODXL2 CACNA1D LRRC26 UBE2C

Column: mmc5.xlsx-Table_S4-Unnamed_2
Genes (182): ABCC4 SPDEF SLC9A2 CHMP4C TPD52 IQANK1 REPS2 EPCAM GPR160 MBOAT2 RAB3B C1QTNF3 PHGR1 ZNF577 DNAH8 HPN GJB1 SEL1L ZNF649 SIM2 CLDN8 ARHGEF26 TUBB2A HPGD GABRB3 BEND4 PDLIM5 MYBPC1 C2orf72 GNL3 NAALADL2 CACNA1D CAMKK2 EEF1A2 ARHGEF38 MARCKSL1 BMPR1B EDEM3 CHDH FABP5 SLC27A2 FOLH1 TBC1D30 DNAH5 ELOVL7 PODXL2 MESP1 ABHD2 RALGAPA2 MYRIP NUSAP1 ACSM1 GDF15 STX19 MKI67 FAM3B SPOCK1 GNPNAT1 PLEKHS1 AK5 OR51E2 BANK1 PPP3CA MACIR THBS4 CPLX1 MON1B OTX1 CLDN3 LUZP2 PYCR1 AGR2 COL28A1 SLC43A1 H3C15 ECI2 GDPD1 ZNF30 H3C2 SPTBN2 TMSB15A GALNT3 ESRP1 SMIM22 ELOVL2 PPP1R9A ARFGEF3 TRPM8 INPP4B DNASE2B KLK12 ARHGAP28 CTNND2 RAC3 MIA3 LIPH TLCD1 BAMBI MCCC2 TSPAN1 PRR36 MS4A8 MIPEP RHOU GMDS ATP8A1 COXFA4L3 APOC1 CDK1 RAB17 TMEFF2 ALDH3B2 UAP1 FGFRL1 FMO5 DHRS7 SLC4A4 ACACA H2AJ CRISP3 VSTM2L MAL2 C1QTNF9B H3C14 BHLHA15 TRIM68 CLDN7 GCNT1 SDK1 CERS4 TOP2A BICD1 ALCAM NUDT8 TUT7 SMS RLN2 MYO6 RAB6C GGCT MPC2 CGREF1 GNMT TRIM36 APOE TRPM4 H2AC25 TSPAN13 ERBB3 FASN RELN GOLM1 ACY1 LRRIQ1 CYP2J2 EPB41L4B NEDD4L GALNT7 ELF5 SLC10A5 PPP1R14B RPL22L1 LYPLA1 FHIT ALOX15B PSAT1 GLYATL1 STEAP1 CBS C9orf152 TRIB3 TFF3 MYC CEACAM20 DBNDD1 TMEM45B EPHA6 SPON2 MAP2 FAM174B AMACR ENTPD5

Column: mmc9.xlsx-Table_S8-Table_S8_Differentially_expressed_genes_between_NE1_and_NE2_cells_in_P3_related_to_Figure_2
Caption: in the UMAP plot. TPM, edtranscript per million (normalized value). (also see Figure S4, **Table S8**)  Table S8. Differentially expressed genes between NE1 and NE2 cells in P3, related to Figure 2
Genes (267): DYNC1I2 SELENOM PPP1R14B TMF1 MORF4L1 ATP8A2 IDS ATP5ME RASD1 MGST1 MYL6B ERLEC1 CALD1 EML4 MDK RHOB FOXA1 SELENOW SERGEF BIK VPS13C CHGB ARMCX3 KLK12 TMEM59L NPY SLCO5A1 ATP5IF1 IRS2 GNAI2 RPLP2 SMIM14 GUCY1A1 NSG2 SSR4 H2AZ2 CDKN2C ATP5PD TM4SF1 PCSK1 ST18 PRXL2A UQCC2 RNF19A RPL38 B2M ENAH NDUFA8 HES4 PARP14 H4C3 CCT4 NDUFB11 WIPF3 RAB3B RAC1 TCEAL9 FOXP1 KLK3 ING3 IGSF21 TOP2B F3 ANKRD30A EFNA3 SUDS3 SMC4 RPL11 RGS5 TSPAN3 JUN RPLP0 SMS TMEM150C RET ALDH1A3 TRA2B ITGB1 METAP2 IRX3 COXFA4 MNAT1 ENO2 CDKN1C CNTN1 RPL6 SCG2 ITM2C MYDGF UBL5 HIPK2 MLLT11 RBM3 IFI6 DST ELL2 PCSK1N GLUL KIF5B ZBTB20 GNAS LTBP3 ELF3 BEX3 PTN TMEFF2 TERF2IP CLDN4 TMEM61 EHF TCF25 LUZP2 SEZ6L2 RGS4 ERGIC1 RPS7 NGRN GNG5 CEP126 TSPAN13 SPATS2 APPL1 CHGA COTL1 PYCR2 FGF13 ARHGAP29 FEV RPS19 FMC1 IGFBP2 SYT1 DDT AKAP9 SEPTIN11 PERP ZNF706 MAP1B STXBP1 SPOCK1 PSMB7 IGFBP5 GADD45B CNTNAP2 SLC25A5 DNAJC12 CLCN3 ADGRG1 FOS WSB1 MYL12A PTOV1 CCDC59 S100A10 GOLGB1 SPOP HOPX SLC12A2 SYTL5 PLD3 SLC25A6 CD82 NPTX1 BCAP29 BAMBI TENT5A INHBA CCDC34 C18orf32 SLC25A3 ASCL1 PPP1CB ARL1 PDLIM5 PODXL MAPRE3 CCT2 MGLL RPS27A CMTM8 ATF3 MFSD6 PFN1 FXYD3 ENC1 SLIT1 SQSTM1 SRSF7 TFF3 PLCB4 SPAG1 ACP3 RGS16 TSPAN8 HOXB13 SPTBN1 MAP3K20 AMIGO2 ADM CRYBA2 RPS21 TCEA3 BMPR1B DNAJB1 ARHGAP18 AZGP1 IQGAP1 FOLH1 EGR1 CLSTN2 TTC3 TMX4 SLC39A6 LLGL2 DUSP1 HSD17B12 NENF SYT11 ATP1B1 RPL30 SCGN SLC22A17 BHLHE41 PFDN4 NAAA GLG1 USP22 PHLDA2 CCSER2 AGR2 IER2 ARFGEF3 ID2 VPS29 RPN2 ZFP36 NCDN TUBB3 SAMD5 CILK1 ARID5B HES1 APLP2 PARP9 DUSP6 CAST AREG TCEAL8 CKLF APLP1 THUMPD2 THSD7A JUNB UBC RGS2 ABCA3 PEMT KLK4 HLA-A CKB TDG APOD RFC1 ETV5 SEC11C SUCLG1 PRUNE2

Column: mmc8.xlsx-Table_S7-Table_S7_Consensus_genes_for_NE1_NE2_and_the_integrated_NE_module_related_to_Figure_2
Caption: NE1 module (n = 32) and NE2 module (n = 60) were summarized in **Table S7**  Table S7. Consensus genes for NE1, NE2, and the integrated NE module, related to Figure 2
Genes (32): TMEM61 PPFIA2 PHGR1 CACNA1A RASSF6 ESPL1 NSG2 PEG10 NPTX1 LRRIQ1 PROX1 NR0B2 SLN SEC11C SCGN CALM1 ASCL1 SELENOW ETS2 PHLDA1 NPPA SYT1 NKX2-2 CPE NFIA CRACDL ST18 HEPACAM2 S100A6 TUBA1A COTL1 TFF3

Column: mmc8.xlsx-Table_S7-Unnamed_1
Caption: NE1 module (n = 32) and NE2 module (n = 60) were summarized in **Table S7**  Table S7. Consensus genes for NE1, NE2, and the integrated NE module, related to Figure 2
Genes (59): CAST AGT CHGA GNAS ATP1B1 ENTPD8 CGA MS4A8 PPFIA2 DDC STMN4 SYTL5 SEZ6L2 FXYD3 DNAJC12 C1QL1 APLP1 SCG2 SCG3 HOPX SSR4 KLK11 PAM TMEM59L RET PTPRN2 KLK12 CPE SPINK2 NICOL1 SYT13 CHGB CDK5RAP1 DACH1 PEG10 KCNK3 SCGN SEC11C PCSK1N EGFL7 TMEM61 TFF1 CST3 CD63 TENT5A SERGEF SMIM22 GC CHRNA3 SMOC1 ACP3 CD81 TOX VGF CACNA2D1 CNTNAP2 IGFBP2 INSM1 CYSTM1

Column: mmc8.xlsx-Table_S7-Unnamed_2
Caption: NE1 module (n = 32) and NE2 module (n = 60) were summarized in **Table S7**  Table S7. Consensus genes for NE1, NE2, and the integrated NE module, related to Figure 2
Genes (109): CD81 TOX NICOL1 KCNK3 WNT4 SRPX IGFBP2 CYSTM1 EGR4 SERGEF PHLDA1 RGS4 SCG2 CHGB TMEM59L C1QL1 GNAS SYTL5 NSG2 ASCL1 PROX1 SLN NFIA COTL1 ST18 C7orf57 KLK12 CPE S100A6 ENTPD8 TFF3 PAM SELENOW PODXL NR0B2 RABAC1 VGF STMN4 CNTNAP2 MDK AGT ITIH1 CALCB CRACDL CALM1 CHRNA3 MS4A8 SYT1 SCGN CACNA2D1 SYT13 NAAA DDC LRRC10B CELF4 RNF183 CDK5RAP1 DACH1 RAP1B ELANE EGFL7 LRRIQ1 INSM1 PPFIA2 CGA HEPACAM2 HOPX MAP1B HS3ST6 DNAJC12 ATP1B1 TENT5A CD63 RASSF6 SSTR2 TFF1 KLK11 FXYD3 PHGR1 SSR4 S100A14 RET CHGA SEZ6L2 ESPL1 CACNA1A SCG3 BRINP2 TMEM61 DST GC APLP1 CST3 PEG10 ACP3 SMOC1 NPPA NKX2-2 SNAP25 SEC11C SMIM22 NPTX1 TUBA1A CAST KCTD12 ETS2 PTPRN2 SPINK2 PCSK1N
